Gene lists read by software from the paper's tables and supplementary files (Rummagene). Names were converted to human gene symbols, whatever the organism studied; row order is not kept.

Genes (44): AP2A2 AP2B1 AP2M1 AP2S1 ARL6IP5 CALM1 CNTNAP1 DAB1 DCC ETF1 GABRA5 GFRA1 MAOA MYL12B NCALD NCBP1 NCSTN NPTN NRGN NRP1 NRP2 PLXNA1 PRKACA PRKAG2 PSEN2 PSMA4 PSMB5 PSMD12 PSMD3 PSMD8 PSMD9 RPL30 RPL36 RPS20 SCN2A SCN3A SEMA3E SLC17A7 SLC1A1 SLC1A2 SLC32A1 SLC6A1 TSPAN7 TUBA8
Column: pnas.2528478122.sd02.xlsx-Heatmap_data_AD_overlap-Reactome_Transmission_Across_Chemical_Synapse

Genes (30): AP2A2 AP2B1 AP2M1 AP2S1 CNTNAP1 DAB1 DCC ETF1 GFRA1 MYL12B NCBP1 NCSTN NRP1 NRP2 PLXNA1 PRKACA PSEN2 PSMA4 PSMB5 PSMD12 PSMD3 PSMD8 PSMD9 RPL30 RPL36 RPS20 SCN2A SCN3A SEMA3E TUBA8
Column: pnas.2528478122.sd02.xlsx-Heatmap_data_PD_overlap-Unnamed_1

Paper: PMC12772173
